Paper: PMC12582723
Source: Rummagene, which extracts columns of genes from supplementary tables. Genes are given as human symbols even where the study used another organism, and not in the table's order.

Column: medi-104-e45385-s002.pdf-0-TP53
Genes (7): ADGRL4, CDKN2A, KRAS, MUC16, SMAD4, TNXB, TTN

Column: medi-104-e45385-s002.pdf-0-KRAS
Genes (7): ATM, CDKN2A, RIMS2, RNF43, SMAD4, TP53, TTN

Column: medi-104-e45385-s002.pdf-1-KRAS
Genes (18): ADGRL4, ARID1A, CDKN2A, COL11A1, CR2, DLGAP2, FBN3, FLG, HECW2, MUC16, MYO18B, OBSCN, RNF43, RREB1, SMAD4, TNXB, TPO, TTN

Column: medi-104-e45385-s002.pdf-1-TP53
Genes (18): ADAMTS15, ARID1A, ATM, CACNA1B, CDH8, CDKN2A, CMYA5, COL5A1, KCNA5, LRP1B, MYO16, RIMS2, RNF43, RYR1, SMAD4, TGFBR2, TRIM42, TTN
